Gene lists read by software from the paper's tables and supplementary files (Rummagene). Names were converted to human gene symbols, whatever the organism studied; row order is not kept.

Genes (12): ACAN CASP8 COL1A1 COL2A1 COL3A1 COMP FN1 HAS2 MMP3 NOS2 PRG4 SDHA
Column: v1.xml-Table_1-GENE

Paper: PMC12235755
